Paper: PMC11643823
Gene lists read by software from the paper's tables and supplementary files (Rummagene). Names were converted to human gene symbols, whatever the organism studied; row order is not kept.

Column: materials-17-05943.nxml-Table_6-Specimen_ID; materials-17-05943.nxml-Table_9-Specimen_ID
Genes (8): C12orf57, C2, C3, C4A, C5, C6, C7, C9
